Source: Rummagene, which extracts columns of genes from supplementary tables. Genes are given as human symbols even where the study used another organism, and not in the table's order.

Genes (21): AIM2 CASP1 CASP6 CASP7 CASP8 FADD GSDMD IRF1 MEFV MLKL NLRC4 NLRP3 PARP1 PSTPIP2 PYCARD RIPK1 RIPK3 TAB2 TAB3 TNFAIP3 ZBP1
Column: DataSheet1.docx-1-Table_S2_The_prognostic_values_of_21_DEGs_in_ccRCC_patients_with_a_univariate_Cox_regression_model

Paper: PMC12668651
